Paper: PMC8149857
Source: Rummagene, which extracts columns of genes from supplementary tables. Genes are given as human symbols even where the study used another organism, and not in the table's order.

Column: 41467_2021_23336_MOESM7_ESM.xlsx-Fig3c-Unnamed_1; 41467_2021_23336_MOESM7_ESM.xlsx-FigS11-Unnamed_2
Genes (5): EXOSC10 EXOSC2 EXOSC6 EXOSC8 EXOSC9
